Source: Rummagene, which extracts columns of genes from supplementary tables. Genes are given as human symbols even where the study used another organism, and not in the table's order.

Genes (10): ADARB2 ADISSP LGALS9B MYBPH MYO7A PAM PLA2G7 PRSS23 TMEM176A TMEM176B
Column: mmr-22-04-2925.nxml--Gene
Caption: 10 differentially expressed genes, other than those related to sex determination, are summarized in **Table II**  Top 10 genes (excluding gender-related genes) expressing significant differences between Group 1 (II-1 and II-4) and Group 2 (I-2 and II-7)ADARB2TMEM176APAMPRSS23TMEM176BPLA2G7MYBPHC20orf27LGALS9BMYO7A

Paper: PMC7457716
